Source: Rummagene, which extracts columns of genes from supplementary tables. Genes are given as human symbols even where the study used another organism, and not in the table's order.

Genes (81): ACVR1B, AKT1, AKT2, ALK, AURKA, AURKB, AXL, BMPR2, BRAF, BTK, CDK16, CDK2, CDK3, CDK7, CDK9, CHEK1, CHUK, COQ8A, CSF1R, CSNK1D, CSNK1G2, DCLK1, DYRK1B, EGFR, EPHA2, ERBB2, ERBB4, FGFR2, FGFR3, FLT3, GSK3B, IGF1R, IKBKB, INSR, KDR, KIT, MAP2K1, MAP2K2, MAP3K4, MAP3K9, MAPK10, MAPK3, MAPK8, MAPK9, MAPKAPK2, MARK3, MET, MKNK1, MKNK2, NTRK1, NUAK2, PAK1, PAK2, PAK4, PDGFRA, PDGFRB, PDPK1, PIK3C2B, PIK3CA, PIK3CG, PIM1, PIM2, PIM3, PLK1, PLK3, PLK4, PRKCE, PTK2, RAF1, RET, RIOK2, ROCK2, SRC, SRPK3, STK11, STK32C, TEK, TGFBR1, TSSK1B, ULK2, ZAP70
Column: CBDD-105-e70101-s001.docx-0-Ctrl_Legend; CBDD-105-e70101-s001.docx-0-Ctrl_Legend_1; CBDD-105-e70101-s001.docx-0-Ctrl_Legend_2

Paper: PMC11966184
